Paper: PMC10541716
Gene lists read by software from the paper's tables and supplementary files (Rummagene). Names were converted to human gene symbols, whatever the organism studied; row order is not kept.

Column: 12884_2023_5988_MOESM1_ESM.docx-0-mRNAs
Caption: The cleavage embryo morphology was recorded on day **3**  Additional file 1: Supplemental table 1. Sequences of mRNAs primers used for real-time PCR amplification. Supplemental table 2. Fold change of mRNA under real-time PCR in all patients. Supplemental table 3. Univariate Logistic Regression Analysis between live birth and clinical features
Genes (20): TNFAIP2 MUC1 GAST DHRS3 CXCR4 ADGRF1 HAND2 IGFBP1 FKBP4 GPX3 HABP2 LIF SELL PROM1 TIMP3 HEY2 THBS2 HOXA10 SFRP4 MAP2K6
